Gene lists read by software from the paper's tables and supplementary files (Rummagene). Names were converted to human gene symbols, whatever the organism studied; row order is not kept.

Genes (24): YTHDC2, IGF2BP1, ALKBH5, HNRNPC, LRPPRC, RBM15, FTO, METTL3, VIRMA, YTHDF2, YTHDF3, RBM15B, YTHDC1, FMR1, IGFBP1, HNRNPA2B1, CBLL1, IGFBP3, WTAP, METTL14, ZC3H13, ELAVL1, IGFBP2, YTHDF1
Column: main.nxml--Gene
Caption: YTHDC2, YTHDF1, YTHDF2, YTHDF3, HNRNPC, FMR1, LRPPRC, HNRNPA2B1, IGFBP1, IGFBP2, IGFBP3, ELAVL1, and IGF2BP1 (**Table 1**)  Twenty-four m6A regulators were analyzed in this studyMETTL3METTL14KIAA1429WTAPZC3H13RBM15RBM15BCBLL1YTHDC1YTHDC2YTHDF1YTHDF2YTHDF3HNRNPCFMR1LRPPRCHNRNPA2B1IGFBP1IGFBP2IGFBP3ELAVL1IGF2BP1FTOALKBH5

Paper: PMC10568115
